Paper: PMC8965364
Source: Rummagene, which extracts columns of genes from supplementary tables. Genes are given as human symbols even where the study used another organism, and not in the table's order.

Column: fendo-13-848762.nxml--Unnamed_0
Caption: pituitary transcription factors, pituitary hormones, neuronal markers and Ki-67 proliferation indexs are summarized in **Table 2**  List of immunohistochemical resultsSF-1T-PITPIT1PRLGHACTHLHTSHFSHCK8SynNeuNMAP2CRNFP53Ki-67TTF-1GFAPCD34BRAF
Genes (12): NR5A1, PRL, PLOD1, GFAP, TP53, BRD2, NFASC, POMC, KRT8, MAP2, CD34, BRAF
